Paper: PMC11604474
Source: Rummagene, which extracts columns of genes from supplementary tables. Genes are given as human symbols even where the study used another organism, and not in the table's order.

Column: mmc2.xlsx-De_Novo_Gene_Modules-Module_1_-_Exhaustion
Genes (80): RIN3, PELI1, PPP3CA, RBPJ, CBLB, AFAP1L2, MAPRE2, ATP9A, PRKCA, PIP5K1B, SHC4, NCALD, GCNT1, RNF19A, PGGHG, KIAA1217, RAB27A, SUPT3H, INPP5F, ATP8B4, FUT8, NEDD9, SRGAP2, RUNX2, OSBPL3, APBB2, LRRC8B, JARID2, PTPN22, GNPTAB, BACH2, TBC1D4, GLIS3, SMOX, CD226, AGFG1, BICDL1, LRIG1, FNDC3B, CTLA4, EEIG2, DLG1, FYN, CRIM1, ZNF704, CD44, KLRC1, CD109, TXK, ITGA9, FAM3C, GRAMD1B, MTSS1, CTNNA1, IL2RA, PLCB1, OGT, TRAF5, MYO1D, SNX9, HAVCR2, CRY1, RASGRF2, F5, RERE, PAM, CD82, CCNY, UBASH3B, TIAM1, IGF2R, PRKCH, SNTB2, NFAT5, KIF21A, ZSWIM6, ROR2, SLA, EDARADD, MYO1E

Column: mmc2.xlsx-De_Novo_Gene_Modules-Module_2_-_Memory
Genes (217): ACTB, CD53, SAMHD1, STK10, RNF144A, MGAT4A, SOS1, IVNS1ABP, ARHGDIB, SPOCK2, NELL2, ATOSA, MYH9, SLFN5, PDE3B, PTPRJ, RALGAPA1, SSH2, AKNA, GNLY, PRKACB, CCR2, P2RY8, SCML4, ATP2B4, GPR15, MBD5, XYLT1, DOCK10, DPYD, THEMIS, ACYP2, RNF213, PARP8, KIAA1671, BPTF, LYST, ST6GAL1, RCSD1, H1-2, KDM7A, GBP1, BCL2, SENP7, IL2RB, CXCR6, CYTH1, BCAS3, MAP3K5, STAT1, SAMD3, MPP7, CLASP1, SFMBT2, FYB1, PPP1R16B, DOCK8, LCP2, CD96, ITGAL, PDE4D, MAL, JAK1, GBP5, TBC1D5, ATP8A1, ATF7IP, PCNX1, SORL1, TANK, CMIP, DOCK5, FLI1, CLDND1, WHRN, BABAM2, RICTOR, CD74, TRAF3IP3, RABGAP1L, LDLRAD4, SLFN12L, BCL11B, RIPOR2, PDE4B, PPP2R5C, SYNE2, SIRAL2, ARID5B, TBC1D2B, CCR5, CARD8, DPP4, ATXN7L1, ERMP1, MLLT3, SKAP1, PDCD4, INPP5D, AKT3, IL7R, PIK3R5, ATM, STAT4, NAP1L4, ABLIM1, AOAH, FBXL17, ABCD2, IQGAP2, PDE7A, EPAS1, AHNAK, KAT2B, ANTXR2, MAN1C1, S100PBP, CDC42SE2, TANC2, IL10RA, ZBTB20, RASAL3, PATJ, PYHIN1, TXNIP, FHIT, ADAM19, ARHGAP15, SYTL2, PLSCR1, STK17B, CATSPERB, CYTIP, HERC1, EPB41, G3BP2, NLRC5, LEF1, PIK3CD, MYO1F, PCNX2, HERC4, PRMT2, CARD11, DAPK2, LNPEP, CSGALNACT1, C12orf75, CYLD, PRR5L, DENND5A, KIAA0825, IKZF1, FAAH2, CELF2, ANK3, USP28, TBC1D22A, BLTP1, NLRC3, MAST4, ARHGAP35, RASGRP1, PRKN, PAG1, PLCL2, GRAP2, PHTF2, HYCC1, GAB3, CCDC91, ETS1, ALPK1, UTRN, DUSP16, CADM1, RBL2, ARHGAP25, EMB, FGD3, RPS6KA5, TNRC6B, EML4, SLF1, PTPRC, A2M, SP100, SYNE1, ITGA1, CCL5, TRANK1, PITPNC1, CCND2, ZDHHC14, ATXN1, B2M, PLPP1, HDAC4, CCR7, CAMK4, SESN3, CLEC2D, CDC14A, PDE7B, ITPR2, CCSER2, PTPN4, EVL, TMSB4X, RESF1, GPRIN3, SYNRG, KIAA0319L, TC2N, ERN1, NR3C2, CCM2

Column: mmc2.xlsx-De_Novo_Gene_Modules-Module_3_-_Transition
Genes (89): PLCL1, TMEM117, HNRNPLL, ITK, TET3, MAMLD1, TNIP3, IKZF3, TBL1X, PFKP, ATP13A3, DOT1L, VAV3, REL, DGKH, PLCXD2, TRPS1, RPS6KA3, EHD4, NR4A3, CHSY1, SIPA1L2, PHF6, ZEB2, USP24, RUNX1, STAT5A, TSC22D1, CDYL2, ECPAS, TDP1, TNIK, ASAP1, TET2, PEAK1, PTPRM, GMDS, GPR137B, ZC3H12C, TNFAIP3, EOMES, FASLG, PPP1R2, ADSS2, AGO2, HIVEP3, ARHGAP26, RGCC, CERS6, APBB1IP, CD84, BMERB1, IL21R, TNFRSF9, PMM2, GLS, CDK6, FCRL3, SIAH2, GNAS, FLT1, PHACTR2, ARHGEF3, NR4A2, EGR2, CAMK2D, ITPR1, GFOD1, CRTAM, KLRD1, NFKBID, TIAM2, HECTD2, ABCC1, PGAP1, DTHD1, MDFIC, TSPAN5, SLC7A5, KDM6B, ATP1B3, CD6, NAMPT, SMC5, LBH, AUTS2, HSPH1, SEMA7A, SIK3

Column: mmc2.xlsx-De_Novo_Gene_Modules-Module_4_-_Effector
Genes (123): ABCC4, SLAMF1, NPM1, FUBP1, IFNG, ADK, NOLC1, TNFAIP8, TSHZ2, LRBA, PRMT3, SCFD2, PDS5A, DDX10, TCERG1, BZW2, MDN1, MAML2, FARSB, RDX, LRPPRC, GAPDH, AGK, SFI1, CCL3, RCL1, TFRC, BCAT1, TNF, OLA1, SND1, ACACA, PAICS, ASXL1, TRAF3, OXCT1, DUSP4, XCL1, ZBED2, GLUD1, NDFIP1, NDUFAF2, WDR43, MCOLN2, NAA15, HNRNPA1, HSPA5, IMMP2L, SLC7A1, KCNQ5, MAGI1, CCL4L2, HNRNPC, FAM107B, LARP4, CCL3L3, SAMD4A, FNBP1, EEF1A1, WDR36, SHLD2, GABPB1, ALCAM, LARP1, MAPKAPK2, ZCCHC7, IRF4, GNL3, PABPC1, EED, NAP1L1, TMEM178B, LRRFIP1, MYOF, HSP90AB1, CTPS1, IL3, XCL2, BCL2L1, CAMKMT, PKM, IL2, PHLPP1, EIF3A, TASOR2, DDX21, ARHGEF2, CEMIP2, ENO1, HSPD1, EVI5, RYR2, PLEK, PUM3, MTHFD1L, PRKDC, GZMB, WARS1, URB1, CXCL8, GTPBP4, RPL4, SERBP1, NUCLEOLIN, PTPN11, CRYBG1, IL13, EIF5B, USP12, IL12RB2, SYNCRIP, ECE1, CSF2, SRPK1, LHFPL6, GALNT2, TNFSF4, WRN, CCL4, SPEN, IARS1, PUS7, MGAT5

Column: mmc3.xlsx-TF_Motif_Effector_vs_Exhausted-Top_Motif
Genes (962): TBPL2, ZNF695, HOMEZ, GSC2, YOD1, PGR, RFX3, HAND1, CHD1, NR2C2, TCF7, ASCC1, ZSCAN30, ZNF432, ZNF324, REPIN1, FOXA2, ZBTB35, ZNF567, ZSCAN26, ZNF121, MYB, ZNF384, ZBTB26, HIC2, PRRX2, HOXA7, SRF, ZNF530, ZNF224, SOX6, ZNF671, ZNF396, ZNF189, SOX2, ZNF554, SHOX, HSF5, ZKSCAN5, ZFP82, VDR, PDX1, BATF3, TFCP2, CEBPA, SP2, YY2, TAL1, ZBTB43, HOXD3, HES5, MSX2, ZNF334, MYF6, ZNF677, PPARG, TCF12, OSR2, GLI2, ZNF212, TCF7L2, TIGD1, NCOA2, HSF1, RREB1, STAT5B, IRF7, HES6, NR2F2, GMEB1, SOX7, ZNF333, ZNF30, ZNF157, ZBTB20, SOX30, EVX1, MZF1, ZNF675, MXI1, HNF1A, JUN, MEF2B, FOXM1, TBX1, ZXDC, GATA1, DDIT3, ZNF302, TCF3, OVOL1, VSX1, DLX6, ZNF90, OTX2, ZNF528, ZNF331, EN2, ZNF394, ZNF706, ZNF181, ZBTB4, ZNF621, KLF15, ZFP1, SPI1, ZNF37A, ZNF565, TIMELESS, OLIG3, SREBF2, ZNF467, ISL2, HMX1, OSR1, SOX12, NR4A1, TP73, ZNF846, ZNF439, SP100, GLIS3, ZNF616, E2F8, FOXN1, ZBTB25, GABPA, RELA, ZFP28, HMX2, ZNF136, DEAF1, BHLHA15, NR1I3, ZNF496, GLIS1, MEF2A, DRGX, THRA, ZFX, ZXDB, GTF2B, ZNF596, ZNF16, ZNF705G, CCDC169-SOHLH2, GCM1, SATB1, NKX2-3, ZNF69, STAT6, ESR1, ELF3, ZNF264, ZNF791, EP300, TEAD1, ZNF316, MYRF, LBX2, CRX, ESRRA, ZNF684, OVOL2, TBP, CREM, ZNF768, RFXANK, ZFP37, ZNF160, ZNF506, FOSL2, DLX2, ZNF737, NEUROG2, NFIA, NKX6-2, PRDM15, ZNF771, ETV3, RARA, ZNF423, ZNF81, SOX13, IRF8, EVX2, GBX1, SNAPC4, ZNF382, ZNF84, MAFB, TBX3, METTL3, ZIM3, GATA5, POU5F2, SALL3, STAT4, ZNF8, GTF3C5, NFE2, ZNF18, FOXO3, PAX6, BHLHE23, SMAD4, ZNF563, LHX6, FOXO1, YY1, SOX5, UNCX, POU3F3, ZNF784, ESX1, ZNF653, KDM5A, GLI3, SP5, TFAP2C, ZNF552, BPTF, FUBP1, RARG, HOXA5, HAND2, UBP1, ZFP90, SOX11, FLI1, NRF1, SREBF1, ZKSCAN7, ZNF311, PBX4, RORA, HMG20A, HMGA2, SMAD3, ZNF3, REST, HBP1, ZNF281, USF1, BMAL1, CERS6, CREBL2, PHTF1, THAP1, SOX15, ZNF385D, BCL11A, ZNF605, SOX18, NR3C2, MITF, ZBTB7A, ZNF267, ZNF296, GSX1, ZNF431, EGR4, ZNF780A, ZNF174, ZNF223, HMGA1, PDLIM5, BACH2, ZNF12, SOX10, EGR1, KLF4, SOX17, ZNF322, TWIST1, MLX, ZNF701, SCMH1, HMG20B, ZNF571, JUND, NKX2-5, MAX, ZNF580, NKX2-6, ARX, ZNF282, ZNF613, ZNF383, ZNF284, ZNF287, ESR2, HOXB6, ZIC2, ENO1, ZNF716, ZNF324B, FOXC2, ZKSCAN3, CPEB1, MBNL2, NFE2L1, CUX1, ZNF543, SMARCA1, ZNF486, TAF1A, PROP1, ZNF79, MEIS1, ZNF141, SNAI1, LHX1, NR1D2, FOXD3, ZNF778, POU2F1, CENPB, ZNF85, ZIC5, FOXL1, CEBPG, NFIC, IRF6, ZNF667, ZNF219, ZNF524, ZSCAN4, TFEB, RELB, E2F1, PRDM10, PHOX2A, GRHL1, FIGLA, ZNF239, ZNF19, E2F6, PAX7, HNF4G, ZNF283, ARNT2, BARX2, DDX20, ZNF490, ZNF232, NFIL3, PAX3, AHR, ZNF649, LARP1, DLX3, NR2F1, POU4F3, TULP1, FOXJ2, TCEAL2, STAT3, HMX3, HOXD13, ZNF34, ZNF184, ZBTB7B, NANOG, TCF7L1, HINFP, ZNF454, ZNF697, IRX5, PBX1, RCOR1, HOXB5, PITX3, NFYA, HOXB2, PQBP1, ZBED2, ZNF799, SMARCA5, RBAK, SIX4, PIR, ZFP42, OLIG1, ZNF74, ZNF197, HCFC2, ZNF419, ZNF169, ZNF436, CBFB, ADNP, ZNF564, VENTX, TLX2, ZNF501, ZFP64, DLX4, ZNF398, ZNF83, FOXB1, ATF3, ZSCAN9, RBFOX2, HOXD8, E4F1, NCOA3, SP3, NUCB1, MIXL1, EPAS1, BBX, MAFF, WT1, RAB18, DMRT1, IRF5, KLF1, FOXD1, AFF4, MSC, ETV5, NKX2-1, SPDEF, ELK3, MAGEF1, EBF1, NFAT5, ZNF460, ELF5, ZNF764, ZNF329, IRX3, ZNF513, ZNF45, TFEC, ZNF555, ZNF143, ERF, DUXA, MEOX2, FOS, ZNF682, IRX2, ZNF274, ESRRB, CREB3L4, CHURC1, ZNF124, FOXO4, ZNF17, ZNF26, PDCD11, GTF2I, PLAG1, ZNF875, HOXA9, ZKSCAN8, ZNF655, ZNF320, CLOCK, ATF4, NKX6-1, RAX2, TGIF2, HOXA1, PROX2, ZNF441, TFCP2L1, IKZF2, ZIC1, DBX2, HOXB13, MSX1, TFAM, EGR2, TEAD3, SALL2, GTF3C2, NFATC2, LMX1B, E2F7, SSBP3, NFX1, TSNAX, ZSCAN16, SCX, ZNF766, ZNF790, MAF, PAXIP1, ETS2, RARB, BATF, ZNF582, MYPOP, IRF2, ZFP69, HCLS1, AR, POU5F1, ZKSCAN2, SOX4, PAX8, HMBOX1, NFE2L2, ZNF823, PURA, E2F3, NR1H3, ZNF10, ARID3A, TGIF1, BNC2, CREB1, ZNF41, UBE2K, ZBTB32, ZNF417, HLTF, ZNF48, MAFA, NR1I2, ZNF71, ZNF614, IKZF3, BCL3, HLF, ZNF217, ZNF786, ZFP57, MNT, KLF12, ZNF711, RBPJ, ZNF783, GFI1, TAF6, ZNF641, TP63, HOXC4, ZNF410, ZNF510, ZNF549, ZNF714, HOXB1, NR2E3, BARX1, DPRX, HOXA3, NKX2-2, TCF15, ZNF569, HNF4A, BSX, ZNF586, JUNB, ZKSCAN1, HOXA10, ZNF579, TOPORS, NCOA1, NRL, ZNF76, MNX1, ZNF146, NR1H4, TEAD4, NF1, ZNF445, ZNF135, ATF5, ZNF354A, PRDM6, MYBL2, GATA2, ZNF341, ZFP41, RUNX1, ZNF816, PLAGL1, XBP1, BHLHE40, ZNF33B, TFAP4, TFAP2A, GATA3, KLF6, ZNF785, ETS1, TBX21, HES1, NKX3-2, ZNF787, PRRX1, NKX3-1, FOXP4, CEBPD, BCL11B, RFX5, TCFL5, KLF10, ZNF664, BCL6, ZNF805, LDB1, BACH1, KLF3, ZNF425, PITX1, KLF9, ZNF77, PRDM16, ZNF577, ERG, POU3F1, ZNF749, ISX, ZNF418, PRDM4, ZNF35, SPIB, FOSB, ARID3B, MEOX1, ARNT, TCF4, ZNF562, ETV4, ATF6B, KLF2, HOXA13, IKZF1, ZBTB46, DMRT2, GTF2H3, E2F2, DMRTC2, ZNF622, ZBTB1, ZBTB18, NOTO, NHLH1, ZNF776, FOXH1, RAN, ZNF257, ZNF830, PINX1, HCFC1, FOXJ3, TP53, ZNF235, ZSCAN21, ZNF416, HDX, ZNF214, ELK4, ZNF443, POU2F2, ZNF808, ZNF595, ETV7, LHX9, ZBTB14, ONECUT1, SCRT2, VPS72, KLF16, ZNF680, HSFY1, ZNF205, MTA3, CIC, SMAD9, NR2F6, ZNF774, ZNF100, MYC, RUNX3, LHX4, ZSCAN31, MAFG, HOXC9, NFATC3, POU1F1, RNF114, CEBPB, TBX5, TLX1, ATF2, ZBTB37, RORB, VAX2, ETV2, NR6A1, MTF1, PROX1, FOXA1, SOX21, AHCTF1, LHX2, ZNF789, HHEX, KLF7, ZNF610, ZEB2, ZNF93, ZSCAN10, KLF13, ZNF326, ALX4, PBX3, ELF2, ID2, ZNF770, FOXN3, SIX6, SKI, CTCF, TRMT1, PRDM1, ZNF211, SP1, STAT5A, TEF, ZNF182, PRDM14, ZNF354C, FOXC1, THAP12, ZBTB3, NEUROD1, CDX2, ZNF519, ZBTB8A, HOXD10, SMAD6, PATZ1, SP4, RXRB, ZNF337, ZFHX3, ZNF44, NR4A2, PAX9, ZNF22, ZNF480, TLX3, ZNF133, MKX, RFX4, ZNF132, NKX2-4, HNF1B, FOXP3, ZNF175, NR3C1, ZNF529, ZZZ3, ZNF691, ZNF707, ZNF354B, LHX5, POU3F2, ZNF107, ZNF250, ZNF503, HOXD12, ONECUT2, ZNF584, FOXI1, FEZF2, GRHL2, ALX1, SP110, PITX2, GCM2, THRB, ZNF254, RAX, ZBTB33, POU6F1, ZEB1, TAF1, E2F5, MXD4, USF2, SMAD1, BHLHE41, BARHL2, MECP2, GLIS2, LEF1, PAX5, ZNF430, ZNF692, RXRA, ZFHX2, SPIC, IRF1, BARHL1, HSF2, HOXB4, ZNF343, RXRG, ZNF101, HIF1A, ZIC3, YBX1, RUNX2, MGA, CEBPE, BNC1, LHX8, HEYL, EOMES, ZSCAN29, ZBTB10, ILF2, TERF2, NPAS2, TAF9, POU3F4, NR2C1, TFDP1, ZNF366, TCF21, RFX6, ZNF705A, ZNF777, ZNF263, VEZF1, GLI4, MAZ, SMAD5, PHOX2B, ARID5A, ETV1, FOXP1, HOXC8, NFYB, GBX2, ZNF114, XPA, RBBP5, BCL6B, SMAD2, ZIC4, SND1, ZNF704, SNAPC5, ZSCAN5A, GFI1B, ZNF449, FOXA3, ZNF300, MXD3, KLF17, PAX4, HOXB7, ING4, SOX1, EN1, PLAGL2, HTATIP2, NR2E1, GABPB1, SOX9, ZNF335, ATOH1, RFX1, FOXJ1, ZNF485, ZNF620, ZBTB6, MYEF2, POU6F2, ZNF708, MAFK, SOX8, FOXN2, CHAMP1, ZBTB12, ZFP3, NFATC1, VSX2, ZNF260, GSX2, TFE3, DLX1, ZNF736, ZNF713, CREB3L1, BMAL2, ZNF660, ZNF25, ZNF652, ZNF547, KLF8, ZNF24, ZNF75D, NFYC, MYNN, MEIS2, HOXA2, ZNF154, FOSL1, ANHX, ZNF2, HIVEP2, HLX, NFIB, SHOX2, ARID5B, NHLH2, GTF3A, CPHXL, PAX1, IRF3, ZNF200, ZNF619, FOXL2, NFKB1, ZHX3, MYBL1, INSM1, BAD, ZNF202, CDX1, ZNF23, REL, HES7, ASCL5, ZBTB2, ATF6, GMEB2, ZFY, FEV, SCRT1, FHL2, ELF1, ZNF440, ONECUT3, ISL1, ELK1, POU2F3, HOXC12, LHX3, FOXK1, STAT1, ZSCAN22, ZNF7, HIC1, ZNF442, ETV6, IRF4, ZNF273, SIX1, DBP, YEATS4, ZNF33A

Column: mmc3.xlsx-TF_Motif_Iberdomide_vs_DMSO-Top_Motif
Genes (1014): SOX5, FOXK1, IRX3, EGR4, POU3F4, SPIB, TFAP2A, ZNF549, BMAL2, RFX4, MXD3, NFATC3, ETS2, TP73, NEUROD1, BARHL1, NFE2L2, TCF7, NEUROG2, ZNF157, SP100, PDX1, PIR, STAT3, PROP1, ZNF154, ZNF582, E2F4, RXRG, ARID5A, TGIF2, HCFC2, ZKSCAN1, NFATC1, NPAS4, PPARD, SOX2, ZSCAN23, NFIL3, ZNF224, TFAM, ETV7, HOXB2, SOX10, ZFP3, GCM2, TBX21, ZNF830, ZIM3, ZNF326, ZNF713, ZBTB26, NR4A2, GLIS3, MXD4, ZNF124, FOXB1, NKX3-1, ZNF37A, ZBTB3, CLOCK, MEOX2, UNCX, HOXD8, ZNF620, BCL11B, FOXO1, ZNF132, HOXA13, CEBPG, ZNF398, BCL6B, HBP1, ZNF439, ZNF410, KLF6, ENO1, ZNF417, MAFA, ZNF197, ZNF530, SALL2, PRDM4, ISL2, ZNF548, NFIC, NR4A1, YY2, ELK1, HDAC8, TBPL1, HOXC12, ZNF846, NR2C2, NKX3-2, ZNF808, ZNF786, GMEB2, CUX1, PURG, ZNF283, SSX3, ZNF766, DPF1, ZNF383, ZNF653, ZNF281, RELB, BCL11A, SCRT2, ZNF429, ZNF660, BARHL2, HHEX, ZNF577, ZIC1, PLAGL2, HES7, CTCF, MESP1, PAX8, DUX4, GABPB1, EPAS1, NRL, ZBTB2, KLF12, RARB, GLIS2, ZNF524, IKZF2, HOXA5, ZBTB1, METTL3, STAT5B, KLF17, FOXO4, POU2F2, NHLH1, YBX1, ATOH1, ELK3, HES5, HOXA7, LHX2, FOXO3, NR5A1, TBPL2, ZNF552, ZNF496, NKX2-3, HOXA11, VAX1, FOXO6, SREBF1, ELF5, NR2F1, ING4, GTF3C5, CHURC1, SREBF2, TBX1, NR2C1, PBX4, ZNF214, ZNF431, ZNF519, SP3, ZBTB20, HOXB8, TAF1, ZNF263, ZNF112, NMRAL1, PATZ1, ESR2, MLX, ETS1, RUNX1, MYNN, TCF3, FOS, ZKSCAN5, DBP, ZNF783, ZNF317, RREB1, ZEB1, ZNF684, GTF2B, SMAD5, BARX1, ZFP64, HES1, ZNF174, MYOG, ZBED1, HOXC9, HSF1, PRRX2, HSF2, VSX2, HNF1B, ZNF121, ZNF816, FOXL1, ARGFX, ELF3, FOXH1, MAX, SND1, TFAP2C, ADNP, MECP2, HOXD1, ZNF235, ZNF140, PRDM7, ETV4, ZNF10, REPIN1, TFAP4, CPEB1, ZNF554, HNF4G, ZNF557, PRDM6, NELFB, PDLIM5, ASH2L, FOXN2, ZNF584, HOXA2, ZNF543, FOXL2, MYBL1, ZNF333, OSR1, ZNF785, ZNF483, SOX18, EGR2, ZNF44, MGA, ZNF641, ZNF184, ZNF133, ISL1, SCX, BHLHE23, HOXA9, KDM5A, E2F2, ZNF615, HOXD12, ZFP91, ESX1, ZNF217, TP63, TRPS1, E2F8, SOX9, ONECUT2, E2F7, ZNF169, HESX1, ZNF232, NR1I3, ZNF613, ARX, VEZF1, ZNF622, TOPORS, ZNF513, RBAK, IRF5, ZBTB12, MYRF, TEF, HNF4A, SIRT6, HMG20B, MITF, ZNF503, ZNF182, DMC1, SOX12, GABPA, LEF1, ZNF396, ZNF793, ZNF564, SPIC, LHX3, ZNF771, FOXP4, MYEF2, ZNF706, ZNF799, ZNF23, VENTX, ZNF423, FOXP3, TFE3, ZNF84, POU5F1, GSX1, GLIS1, RARG, LBX1, ZFP1, ZNF382, MXI1, POU3F2, RBPJ, ZNF436, RFX5, RORB, AHCTF1, RBFOX2, DLX2, ZNF780A, ZNF649, ARNT2, DLX3, EBF1, PRDM1, ZNF334, FHL2, SNAI1, ZNF823, BATF, TWIST1, ZNF510, ZNF366, ZNF454, HTATIP2, GRHL2, ZNF331, TLX3, INSM1, ZNF704, HMX1, FOSL1, TULP1, RFX1, BPTF, ZNF586, RAN, ZNF223, KLF8, ZNF77, TSNAX, SOX15, ZNF282, NFIA, REL, SOX8, ZNF207, ZNF75D, ZNF528, ZNF200, ZNF770, NFIX, ETV2, ZNF627, STAT1, FEZF2, ALX1, KLF10, ZNF135, ZNF805, NANOG, ZNF415, ZBTB8A, ZNF8, SNAPC5, SF1, PRRX1, BHLHE41, ZZZ3, TCF7L1, ZNF81, ZNF502, EZH2, USF1, ZNF605, ZNF19, PHOX2A, NUCB1, HMX3, ATF6, HAND2, ZNF316, NCOA2, ZNF335, ZNF692, ZIC2, MSX1, HMX2, ZNF30, ZNF563, ZNF136, ELF2, ZNF274, NFX1, GFI1, ZFX, EOMES, MSC, ZNF674, BBX, CDX1, PINX1, DLX4, ZNF7, POU6F2, ZNF541, RXRB, NFATC2, ZNF565, FOXN3, DMRT2, RUNX2, FEV, SOX21, ZNF682, ZNF430, ZNF33B, OTX2, ESRRA, NME1, NKX2-1, MAFB, MEF2A, ARID5B, MNX1, E4F1, ZNF619, NCOA3, ZNF675, THAP5, POU1F1, ESR1, GBX2, ZNF547, EN1, ZIC5, TGIF1, HOXA1, E2F6, PLAGL1, GATA1, NKX2-2, ZNF189, MBNL2, RXRA, SHOX2, STAT6, ZNF610, ZNF486, LHX9, PAXIP1, BNC1, ZNF655, SP4, NRF1, SNAI3, ZNF768, ZNF730, ZNF267, EVX1, ZNF529, ZXDA, ZNF778, ZNF441, ZNF600, ZNF789, THRB, TIGD1, ZNF285, ZNF211, MYF6, ZSCAN21, ZNF343, HES6, ETV3, SCMH1, DMRTC2, ZNF875, ATF2, TCF4, CEBPA, DRGX, ZSCAN16, ZNF287, SOX6, SMAD4, ZNF324, ZXDC, ZNF3, ZFP90, IKZF1, GATA5, PRDM14, BACH2, OVOL1, ZFHX3, EP300, CBFB, ZNF561, LARP1, HIF1A, LHX5, SOX7, PITX2, SOX4, ZNF784, MTF1, NR1I2, FOXC2, ZNF558, LHX6, HOXB13, HOXB6, NCOA1, ZNF737, ZBTB10, CDC5L, HOXB1, DLX5, YY1, SALL3, NR1H3, NFKB1, KLF4, ZNF506, ZHX3, GTF2IRD1, IRF6, ZNF681, ZIC3, SPDEF, MIXL1, MYB, IRF8, NFYC, ZNF18, TLX2, HOXC13, OSR2, ZNF394, DEAF1, UBP1, CREM, ZNF239, ZNF652, SATB1, AR, BATF3, THRA, RFXANK, ZNF567, ZNF341, PAX3, ZSCAN22, PLAG1, AFF4, ZNF222, NR1H4, HLTF, TAF6, ZFP42, CREBZF, KLF15, FUBP1, TEAD4, DDX20, ZSCAN29, ZSCAN10, ZBTB18, ZNF677, SIX1, XBP1, TAL1, POU3F1, LBX2, FOSL2, SOX13, NFE2L1, ZNF787, ZNF550, IRF2, HSF5, FOXN1, CERS4, NR1D2, LMX1B, MAZ, ZNF160, NKX2-6, SOX17, ZNF705G, HSFY1, SKOR1, HOXD10, SETDB1, TFCP2L1, YEATS4, ARNT, HOXC8, NPAS2, ZNF449, ZSCAN5A, PQBP1, ZNF490, BAD, ZBTB44, DDIT3, ZSCAN4, LMX1A, FOXD1, ZSCAN9, PBX3, ZKSCAN8, STAT5A, XPA, ZNF329, PAX2, BCL6, FIGLA, EHF, SP1, ZNF736, SOX30, BHLHA15, KLF3, RELA, ZFP28, MEIS1, NR3C1, ELF1, TFCP2, OVOL2, ASCL2, ZNF33A, ASCL5, EN2, SMARCA5, ZNF100, ZNF264, HIVEP2, CEBPB, ZNF257, NR2F6, BACH1, PGR, SMAD3, ZNF671, ETV1, HLF, RAB18, TBX5, PRDM5, ZFP37, IRX2, CHAMP1, ZNF101, ZBTB14, ARID3B, ZNF85, KLF2, ZXDB, LIN28B, FOXM1, GSX2, TCF21, PURA, JUN, ZNF337, HOXA3, ZBED2, MEOX1, ZNF596, ZNF26, ZNF664, MSX2, BSX, TBX3, CREB1, ZNF219, ATF5, HMBOX1, MAFK, ZNF48, HMGA1, RAX2, ZFY, ZNF705A, GTF3C2, VPS72, ZNF480, ZNF311, ZNF614, ZNF433, ZNF250, DMRT1, SP5, GMEB1, ZFP82, MYC, TAF1A, PAX1, CFAP65, ZNF16, NKX2-4, ZNF419, NR3C2, ZBTB7A, NFIB, PRDM16, ZBTB32, STAT4, SMAD2, ESRRB, MEF2B, NFATC4, BCL3, ETV6, E2F1, GCM1, SNAPC4, ZSCAN31, VPS4B, HOXB9, ID2, ERF, ZNF324B, JDP2, ZNF595, ZNF141, MAF, RARA, GATA3, ZNF17, ZNF22, FOXJ3, SIX2, ZNF579, VAX2, ZNF777, ZNF202, AHR, ZNF749, CUX2, ZFP57, ZIC4, MEIS2, ETV5, ZFP14, OTUD4, TCF7L2, GSC2, ZNF12, PAX9, PAX7, ZBTB4, ZNF708, TBP, ZNF764, ZNF555, ZNF300, ZBTB37, TEAD3, ZNF45, PBX1, ZNF790, VDR, JUNB, FOXJ1, LHX4, RFX6, RBBP5, ZBTB35, ZNF24, TP53, MED30, RUNX3, TFEC, ZNF98, BMAL1, ZNF616, KLF1, EGR1, IRF7, RCOR1, ZBTB6, TCF15, ZNF485, FOXD3, HNF1A, DBX2, PRDM10, ZKSCAN2, PPARG, NFAT5, TCF12, MAFG, GBX1, CREB3L1, HAND1, SPI1, ARID3A, ZNF697, LHX1, CDX2, POU6F1, FOXA3, SSBP3, PROX2, ZNF114, RAX, ZNF425, PITX1, YOD1, RNF114, ASCC1, MZF1, POU3F3, GLI3, FOXJ2, ZNF354B, SP110, ZNF143, ZNF79, FOXA2, ZNF83, ZNF445, NR2E3, NOTO, OLIG1, ZNF384, MNT, ZNF74, ZNF2, MYBL2, ZKSCAN7, NCALD, ZBED5, BHLHE40, FOXC1, ZNF385A, ZBTB7B, NR6A1, CEBPD, RORA, TRMT1, LDB1, ZNF667, POU2F3, IRX5, ZNF296, HLX, PRDM15, IKZF3, TCEAL2, RFX3, ZNF284, ZNF467, GTF2I, SHOX, TLX1, ZNF791, HMG20A, GATA2, MYPOP, ZNF165, SOX1, CERS6, HOXD9, BNC2, IRF4, SKI, ZNF354C, PROX1, FOXP1, PAX5, WT1, HOXD13, MTA3, ZNF35, ZNF526, E2F3, ZNF716, HOXB5, ZNF260, FOXI1, NKX2-5, KLF16, ZNF460, TFEB, ZBTB33, ZNF175, ATF3, ZNF594, SOX11, ZEB2, SIX4, ZNF680, NF1, POU2F1, ZNF107, MAFF, ZNF691, HEYL, LHX8, TFDP1, ZNF774, ZNF304, ZNF34, ZFHX2, KLF7, HSFY2, ZNF707, HOXA10, ZNF418, ZSCAN26, PDCD11, ZNF611, DACH1, CEBPE, ATF4, FOXA1, ZNF569, ZNF302, FOXB2, HOMEZ, ZNF711, SIX6, CCDC169-SOHLH2, KLF9, MKX, DUXA, ZNF695, POU4F3, E2F5, ZBTB25, GTF3A, DPRX, SMARCA1, OLIG3, ATF1, PHTF1, ZNF273, USF2, GRHL1, ZNF442, ZFP69, ZNF41, THAP12, ZSCAN30, ZFP41, ZBTB43, DLX1, ZNF573, ZNF385D, IRF3, ISX, HIC1, CIC, ZNF71, ZNF354A, PITX3, HOXB4, SETBP1, PHOX2B, ZNF792, TAF9, FLI1, TCFL5, EMX1, VSX1, PAX6, HINFP, NR2E1, ZNF540, NFE2, HOXB7, CRX, MEIS3, ZNF90, ZNF69, ZNF443, SMAD1, DLX6, NR2F2, HDX, ZNF621, THAP1, ZNF205, BARX2, KLF13, NFYA, PAX4, TEAD1, ZNF181, EVX2, ZNF860, OTX1, GTF2H3, IRF1, SCRT1, NKX6-2, ILF2

Column: mmc3.xlsx-pyCistarget_ClustertoTF_match-Top_TF
Genes (1088): IRF8, ZFP82, SPIB, HOXC9, ZNF669, ZNF18, GTF3C5, YY1, SPIC, ZNF224, VAX2, ARID5A, SNAPC4, ZNF766, RAN, ZFP69, SMAD9, ZBED2, ATF4, IRF4, ONECUT1, FEZF2, PAXIP1, TGIF1, ENO1, MNX1, SPI1, ZSCAN21, ZNF425, MEIS3, ZNF35, IRF3, CEBPB, GFI1, NKX2-4, MEIS2, ZNF777, ZNF431, GLIS2, INSM1, POU5F1, KLF10, ZNF284, SIRT6, HMG20B, NKX6-2, TSNAX, LHX3, CERS4, ZNF682, FOXB2, ZNF418, NR1H4, ZBTB8A, IKZF2, HCFC1, ZBTB49, ADNP, ISL2, SIX2, SCRT1, ZBED5, PAX5, PAX1, NR2C1, ZFP91, PRDM4, CEBPG, KLF3, ZNF490, MXI1, MLX, VAX1, HMG20A, TFEC, ZNF300, ZNF75D, PRRX1, SOX6, GSX1, ZNF749, MYRF, LDB1, DLX6, CEBPD, GCM1, PAX8, TEAD1, PURA, HOXB2, BCL3, HIC1, NFIX, ZNF846, LARP1, ZNF19, ZNF530, ZNF660, NPAS2, ZNF331, ZNF8, HOXC4, ETS2, ZNF71, SOX13, ZNF343, ZNF250, ZNF174, HMBOX1, ZNF274, ETV4, ZNF691, FOXP3, ZNF17, CERS6, FLI1, DDIT3, SHOX, HAND2, ZNF730, AFF4, MKX, NANOG, POU6F2, VSX2, ZHX3, KLF13, EVX2, HOXB1, PRDM14, ZNF44, HSF1, FOXO3, HIF1A, PAX9, ZNF485, ZNF580, ZNF596, HOXB7, GATA2, ZFP90, SCMH1, MAFB, ZNF664, EZH2, ZNF232, MXD4, BACH1, CHURC1, NFX1, FOXP1, LHX8, BHLHA15, PBX4, PROX2, ZNF219, ZNF440, ZNF324, ZNF415, GTF3C2, LIN28B, TP53, IRF6, RREB1, TAF1, ZNF540, VDR, BBX, ZNF610, SETDB1, IRX3, E4F1, LHX1, NFE2L2, ZNF681, FOXM1, PGR, IRF7, ELF3, GATA5, TLX2, CHD1, FOXH1, UNCX, MZF1, ZNF202, HNF4G, ZNF454, TBX5, CLOCK, ZNF33B, ZNF165, PRDM1, IKZF1, ZFP57, WT1, ZNF317, ZNF90, GLIS3, EMX1, EGR4, ZNF780A, ZNF783, ETV3, ZNF136, MTF2, ZNF565, TBPL2, MYBL1, ZNF133, OSR1, ZNF577, SMAD1, ZNF529, ONECUT3, ZNF12, ZNF212, NFIC, PROX1, ZNF567, ZNF382, TIMELESS, ZNF200, MAZ, HOXD3, ZNF707, ZNF146, ZNF419, LEF1, HOXB13, HNF1B, PITX2, POU3F3, RELA, SND1, SIX1, PHOX2A, RAX2, ZNF778, NFYB, PLAG1, POU3F4, ZNF595, STAT4, ZNF808, FHL2, ZBTB25, NFATC2, HDAC8, ZKSCAN2, HOXA10, TCF12, ZNF184, RBPJ, DRGX, EVX1, ZFP3, ZNF793, ZNF282, ZBTB7A, STAT6, ZNF524, DMC1, CREBL2, ZNF160, ZSCAN23, NR6A1, HES7, EBF1, PDLIM5, DLX2, ZKSCAN1, ZNF433, ILF2, MEOX1, HSFY1, NFYC, TULP1, POU5F2, ZNF260, FOXA2, KLF2, CREM, ZNF417, CFAP65, ZNF341, ZNF429, BCL11B, ZNF716, ZBTB14, POU1F1, E2F3, HIC2, ZNF98, MAFG, PRDM10, ZNF764, MTA3, NRL, ZNF85, GTF2I, ZNF548, SIX6, ELK1, ZNF541, RBAK, ZBTB10, ZNF77, TBP, CHAMP1, DLX3, PURG, ZBED1, DLX5, TLX1, SETBP1, ZNF480, ZBTB4, ZNF547, EHF, ESRRA, HMGA1, TP73, FOXJ1, RFX6, KLF7, HOXA3, SKOR1, VENTX, ASCC1, ALX1, ZNF383, FOXI1, ZSCAN9, CREB1, OTX2, SEMA4A, SOX10, TRPS1, NKX2-2, UBE2K, NR2E1, TOPORS, RFX4, NR1H3, KLF6, DMRT2, DBP, CEBPE, MSX2, SF1, TCF7L2, ETV5, NKX3-2, ZNF100, CUX2, MED30, HNF4A, GTF3A, ZNF423, MEF2A, ELF2, CBFB, ZNF442, HOXA1, ZNF79, SNAI3, NFATC3, ZSCAN29, ZNF407, SOX18, EGR2, AR, ZNF254, ETV6, KLF1, ZBTB26, E2F8, MITF, MAFA, MSC, SMARCA1, BCL6, ZNF25, ZNF23, HOXA13, BACH2, ZNF584, FOS, SMAD2, HLTF, GCM2, CCDC169-SOHLH2, ZNF135, ZNF554, ZBTB1, FOSL1, NCOA3, ZNF768, MAFF, ZNF182, ZFHX3, SOX8, HSF5, ZNF273, SCRT2, ZNF875, ZNF655, ZFP1, TP63, PQBP1, RUNX2, E2F4, ZNF830, ETV1, MEOX2, HOXB8, POU6F1, ZNF141, HOXD13, HOXA5, ZNF770, HHEX, STAT5A, IRX2, FOXK1, PINX1, SHOX2, SOX1, KLF12, FOXN3, PRDM6, SOX2, ZNF616, ZNF222, SMAD5, SSBP3, ZNF701, ZEB1, ZNF653, ZNF430, ZNF611, ARID3B, ZNF443, OLIG2, ZIC3, CREB3L1, RUNX1, TFCP2, ZNF333, NCOA1, NKX3-1, TBX3, PPARD, ZSCAN31, DBX2, ZNF257, CPEB1, SOX15, RXRA, ZNF189, TCF3, NR2F2, ZXDC, HOXD9, SATB1, ZNF432, ZNF496, FOSL2, ZNF784, ZNF326, ZNF816, SIX4, SOX9, KLF4, PATZ1, SP110, ZNF774, ZFP37, FOXJ2, NFAT5, JUN, HCLS1, ZNF823, ZNF320, AHCTF1, HMX3, GTF2IRD1, NR1D2, ZSCAN26, SOX11, FOXN1, ESRRB, BATF3, MSX1, ZNF322, VPS72, DPRX, ZNF671, RAB18, NFYA, ZNF354B, ZBTB35, ZNF714, BNC2, ZNF605, TCF21, ASCL2, RARA, ZNF24, ATF6B, ZNF792, HOXB4, RBBP5, SOX30, CREB3L4, HSFY2, USF2, ZNF674, ARID5B, OVOL1, HES1, CIC, ZNF267, SNAI1, FOXC1, NELFB, ZNF441, ZIC1, ZNF708, SP2, MAF, ZNF385A, ISX, SMAD6, KLF16, ZNF121, ZBTB6, KDM5A, GBX2, JUNB, ZNF394, STAT1, GRHL2, ZNF287, SP100, HBP1, ZIC2, NFIA, IRX5, ZNF22, HOXA2, ZNF563, ZIM3, ZNF736, FOXO6, TFAP4, BMAL1, ZNF30, HOXA7, ZFX, ZNF706, ZNF34, CUX1, ZBTB33, ZBTB22, ZNF214, NR3C2, EPAS1, ZNF449, ZNF311, ZNF283, ELF1, YY2, ZNF205, ZNF799, HOXC8, PKNOX2, CREBZF, SPDEF, BHLHE23, HOXB5, KLF17, LMX1A, MAFK, PHOX2B, ZNF614, ZNF304, GATA6, GABPB1, RFXANK, ZNF324B, NFIL3, ZNF3, ZNF705G, MYNN, ID2, ZNF316, ZSCAN16, NME1, ZNF2, CENPB, PPARG, NPAS4, BNC1, NR2F6, HOXD8, GSX2, HOXB6, MEIS1, LMX1B, ZNF486, ZNF263, FOXC2, FOXA1, HOXA9, HMX1, TAF9, MXD3, NR2F1, ZNF264, ZNF711, TCEAL2, ZKSCAN7, KLF8, ZFP28, DUXA, DPF1, KLF9, THRB, ZNF573, ASH2L, MYF6, REL, ZFP42, GATA1, TFEB, ZNF600, ZNF467, BARHL1, TERF2, ATF3, ZSCAN30, NR4A2, ZNF124, PROP1, OTX1, TFAM, PLAGL1, PITX3, NR1I3, ZNF675, BMAL2, ZNF385D, OLIG1, ZBTB18, ZNF649, HAND1, E2F2, DLX1, ZNF695, FOXD3, HOXA11, ZBTB32, TCF4, HIVEP2, ZNF74, ZNF93, ZBTB46, THRA, XBP1, ZNF571, RNF114, ZNF555, ZSCAN22, LHX6, VPS4B, ZNF175, ZNF132, CTCF, EGR1, EN1, PAX2, ZNF154, BHLHE40, ZNF697, ZNF354A, MNT, CBFA2T2, EN2, PRDM16, ATF1, VSX1, ZNF37A, ZNF7, ZNF692, BHLHE41, ING4, TEAD4, ZBTB3, ZNF48, ZNF557, ZNF445, ESR2, ZNF83, ZNF10, HCFC2, NFATC4, FIGLA, ZBTB44, TEAD3, NEUROG2, VEZF1, ZNF157, NKX2-1, ZNF579, ASCL5, FOXP4, XPA, ZNF513, DDX20, PLAGL2, GLI3, ZNF627, ZNF501, OSR2, ZNF704, CPHXL, GMEB2, ZNF354C, BAD, SOX17, HMX2, TCF7, HOXB9, ZNF569, NFE2L1, NOTO, ZNF45, CDC5L, ARX, BATF, ZBTB43, NKX2-3, RUNX3, E2F1, PAX6, ONECUT2, HES6, CDX2, ZNF114, NUCB1, FOXJ3, GATA3, MYC, GBX1, HEYL, HLX, ZNF737, ZBTB12, ZNF582, TAF6, ZNF621, PDCD11, ZNF791, ZNF207, HOXD10, ZNF776, ZFY, ERF, SMAD3, GRHL1, POU3F2, ARNT2, FUBP1, GTF2B, ZZZ3, TIGD1, JDP2, YOD1, PHTF1, HMGA2, SREBF1, MGA, MYB, ZNF652, SSX3, TGIF2, THAP12, GABPA, ZNF410, NHLH2, HNF1A, MESP1, FOXN2, DMRTC2, ARGFX, IKZF3, ESR1, HLF, THAP5, RELB, ZNF235, SKI, ZNF436, HINFP, TFAP2A, PBX1, CRX, NEUROD1, MAGEF1, ATF6, TRMT1, TBX1, IRF5, ZFP64, GLI4, ZNF619, TBPL1, TFCP2L1, ZNF561, USF1, HESX1, NFE2, MECP2, NR4A1, ZKSCAN8, ZNF705A, METTL14, HOXC13, HDX, DUX4, MBNL2, ZNF41, ZNF620, ZNF805, JUND, PAX3, ZXDA, HOXC12, ELF5, MYBL2, GLIS1, ZNF680, ZBTB7B, PRDM7, ATOH1, DEAF1, MIXL1, TBX21, FOXB1, DACH1, LHX4, PBX3, ZNF101, ZNF329, AHR, ZNF112, GATA4, SP1, MYPOP, ZNF558, ZIC4, ZNF786, ZXDB, RARB, POU4F3, ERG, NCOA2, RFX5, ZNF281, TCF7L1, ZNF586, ZNF860, PAX7, PITX1, ZNF181, SNAPC5, CEBPA, GFI1B, ZNF337, BCL6B, ZNF684, ZNF483, TCF15, KLF15, SMARCA5, ZNF594, HOXD1, ARID3A, ZNF506, ZNF785, HTATIP2, RFX3, ATF2, ZNF622, MTF1, ZNF549, ZBTB2, ANHX, HOMEZ, PRDM11, ZNF519, ZNF217, TAF1A, TFDP1, ZNF213, ZNF416, REST, BPTF, ETV7, SP5, TAL1, TSC22D4, SALL3, ZNF526, NKX2-6, MAX, ZEB2, FOXD1, UBP1, FOXL1, ZNF789, BSX, NF1, ZNF296, ZNF384, SALL2, CXXC1, BARX1, MEF2B, ATF5, ZBTB20, ZNF615, RFX1, PRDM15, TFE3, RORB, PDX1, GSC2, ZNF16, GTF2H3, ZIC5, NR1I2, ZNF302, E2F6, OVOL2, ZFP14, SOX12, ZNF790, PRDM5, ZNF285, ZNF439, ZKSCAN5, TLX3, HOXD12, SOX4, ETS1, ZNF552, ZNF143, YEATS4, NFIB, ZSCAN5A, ZNF33A, ALX4, SRF, ZNF677, STAT5B, ZNF564, NFKB1, ZNF26, NRF1, LHX5, ZNF460, ZNF528, OTUD4, STAT3, RAX, NKX2-5, ZNF398, ZNF550, ETV2, ZNF641, ZNF169, RXRB, ZNF771, PRRX2, ZSCAN10, FOXO1, FOXL2, HES5, ZBTB37, THAP1, E2F7, NR2C2, YBX1, ZNF69, DLX4, HSF2, NHLH1, SOX5, TWIST1, SCX, ZNF787, NR5A1, BCL11A, IRF1, LBX2, NMRAL1, SOX7, RBFOX2, POU2F1, SOX21, ARNT, ZNF613, RARG, PAX4, NR2E3, ZNF334, SREBF2, EP300, ZNF76, SP3, NR3C1, POU3F1, ZNF84, RORA, ZFHX2, SP4, RCOR1, ZFP41, ZNF197, ZNF366, ELK4, GLI2, ISL1, POU2F3, ZNF396, ZNF502, PIR, FOXA3, DMRT1, ZNF713, ZNF562, ZNF211, BARHL2, FEV, TCFL5, LHX9, ZBTB17, NFATC1, E2F5, ZSCAN4, POU2F2, MYOG, ZNF223, EOMES, ELK3, ZNF667, IRF2, ZNF107, ZNF510, ZNF140, GMEB1, TFAP2C, ZNF543, BARX2, FOXO4, MYEF2, ZNF335, OLIG3, CDX1, ZKSCAN3, LBX1, ZNF81, REPIN1, ZNF239, ZNF503, FOSB, NCALD, RXRG, BRCA1, METTL3, ESX1, LHX2, TEF, SMAD4, NKX6-1

Column: mmc4.pdf-12-ETS1
Genes (9): NFKB1, FOS, FOXO1, IKZF1, IKZF3, NFATC1, STAT5B, STAT1, IRF8

Column: mmc4.pdf-12-ETS1_1
Genes (11): RUNX1, STAT1, KLF10, KLF3, NFATC3, IRF8, FOS, NFATC1, IKZF3, NFKB1, IKZF1
